Paper: PMC3154249
Gene lists read by software from the paper's tables and supplementary files (Rummagene). Names were converted to human gene symbols, whatever the organism studied; row order is not kept.

Column: v1.xml-Table_2-Non-APOE_genes_identified
Genes (5): BIN1, CLU, CR1, EXOC3L2, PICALM
